Paper: PMC13658767
Gene lists read by software from the paper's tables and supplementary files (Rummagene). Names were converted to human gene symbols, whatever the organism studied; row order is not kept.

Column: v1.xml-Table_1-DTX
Genes (5): DTX4 DTX3 DTX3L DTX2 DTX1
